Paper: PMC7080832
Source: Rummagene, which extracts columns of genes from supplementary tables. Genes are given as human symbols even where the study used another organism, and not in the table's order.

Column: 41598_2020_61649_MOESM2_ESM.xlsx-Top1000_DMP_Cont_EDS_analysis-gene
Caption: Supplementary Table 1
Genes (617): B3GAT2, DHX37, FBN2, CHD7, ANKS1A, GPD1, EYA1, NHSL1, ATP2A3, SND1, AKAP1, SNAP47, RPL23, JMJD1C, OR6B1, GALNT2, BLOC1S2, RARA, DKKL1, PDE8B, CCDC152, GPN1, CDK6, GLYR1, MED28, PYCARD, ARFIP1, PTPRN2, ELFN1, COL19A1, ASB5, MACF1, STK32B, RBM27, IGSF21, LIN7A, SLC12A7, CDKN2AIP, VAX2, IFT56, FLII, STK32C, CDC42BPB, RAP1GAP, HP1BP3, TMEM229B, CEP72, BIN1, DOCK4, SIPA1L1, JMJD7-PLA2G4B, MAML1, TBX3, MCPH1, CNTNAP5, RPRD2, TMEM200B, ING1, CD7, TMEM101, PON1, SDF4, ADPRHL1, TFDP1, CDK5RAP1, TOLLIP, AGAP2, GSE1, ASB18, FOXJ3, CRTAP, ZC3H3, ADAM15, VGLL2, SPMAP2, MXD4, SSUH2, SLC22A2, TSHZ1, XXYLT1, ARHGAP15, MAD1L1, CBLN2, LRRC2, DCHS2, KCNG3, ZBTB45, HAL, ANGPT2, SCNN1D, ZNF521, MYH14, COXFA4L3, TAL1, NPTN, QTMAN, ELOF1, FBXO6, ETHE1, PKDREJ, GABBR1, SRRM3, EXD3, DPYSL3, CAPZA2, DHRS7C, SNTG1, FAM168A, ACE, DSE, PSTPIP2, JSRP1, PSMA1, DTHD1, USP16, BACH2, NAV2, CYFIP1, ARHGAP26, PTOV1, DYNC1H1, LOXL1, VWA2, KCNIP2, IGF1R, VPS29, GLB1L2, TRERF1, CPAP, MFSD1, DNAJB6, ANK1, CDO1, NRIP3, NUP205, PNPLA1, SLC45A3, WDR38, URGCP, ESRRA, GINS1, INPP5F, CRX, PPP1R26, HS3ST3B1, DST, IGF2R, SYT17, EVL, FRMD5, MBD1, CREB5, KIFC1, KIAA1217, FGF14, AGAP1, CARMIL1, CAV1, SLC22A3, MYOT, FMN1, SPAST, WRAP73, RNGTT, UVSSA, NACA, ZDHHC17, ESR2, CNTRL, RASA3, UNC79, UBE2J1, PANK1, NPM3, RPL14, IL11, GLIS1, AKAP13, RASSF2, ZSCAN1, UIMC1, OSBP, ABTB2, MTERF1, RAB40B, LYPD6, TRIP11, NXPE3, BPGM, SMARCA4, ATXN1, CAPG, ZBTB8B, CIDEA, NCBP2, LIPF, PDZD8, TTBK1, OS9, ISL1, CNGB3, CLDN7, ABCC1, DNAH1, MRPL33, TAP2, PROSER1, CDH24, TMEM45B, WFDC1, RASIP1, TBC1D16, ATXN3, GNAS, AGPAT3, NR2F2, GPM6A, TMEM278, MACIR, TRAF2, POLR3E, CASZ1, CCNB1, PCDHB6, SHANK2, MGMT, SERPINA3, ILRUN, INSIG2, THEM4, GALNT17, CUX1, HTN1, GDPGP1, PRRX1, GABRA4, NUBPL, ARID1B, ARPC2, WDSUB1, FAM229B, SASH1, ABHD17B, NELFE, NR2E3, RNFT2, RNF125, NISCH, TRIP13, NAB2, ATP11A, SYTL2, EXOC6, GJC2, CD247, CALHM4, GRIN1, HRH2, PCNX2, KIF13A, CALCR, PLAAT3, TSNARE1, NANP, SNAP23, FRAS1, NOS1AP, TMEFF1, HECTD1, DENND1A, STX12, SPTBN1, ZNF628, MEIG1, PSPC1, C1QL3, AJAP1, SF3B3, SDK1, PARD6B, JRK, ANKRD30A, ZNF2, OSBPL8, SLC13A2, PPP1R9A, MOG, CDC73, SRBD1, NAT2, TNR, GSDMD, SLC34A2, UBE2U, SLC39A7, EPHA6, TRIM24, ATP7B, TAS1R2, SDK2, TEX2, NPHP4, ITGAM, LGMN, BMPR2, THSD7A, ASZ1, EML5, USP6NL, SARM1, FMN2, RBM19, MED27, FBXO31, EPGN, TPK1, WDR90, CWC27, MAFK, COL4A1, SRGAP3, LMTK1, SLC6A3, POFUT1, CNNM2, SH3RF3, COLEC11, FBXO36, PTN, AKAP10, TRPC3, BMP7, LHX1, SYNPO, IKZF4, RFPL3, SAR1B, NXPH2, APH1B, CBLL1, TMOD2, C7, SORBS1, USP44, PODNL1, ABR, ZFYVE1, PRKCA, ACTRT2, HSPA9, LGALS13, SOBP, RRP1, FAM114A1, PDX1, APOL1, COX7A1, RBFOX1, WDR76, FAM177B, GATA6, AMPH, CYTH3, EXPH5, KRT12, SYNE2, PTH2R, RAPGEF4, SMG6, SSH2, TRAPPC9, OR5K1, ATXN7L1, TDRD1, CCDC9B, BPIFA1, OCSTAMP, RERE, RAB11A, TGFBR3, PDE7A, ARID2, CCDC14, PRPSAP2, RNASET2, MTX3, ADAMTS18, IRAK2, BAZ1A, RBM33, MCM8, ZCCHC14, MCM2, CAMKMT, KDM6B, ZNF254, NRSN1, OR2W1, P2RY12, LIPG, BICD2, KDR, CALB2, PALD1, TSEN15, HPS5, RPL10L, SRRT, KLHL24, PPARA, LMF1, RRP12, TCF7L2, DCBLD1, HCN2, PRR7, VWA1, BCL11B, GALK2, GAREM2, CDKAL1, CYS1, NR4A3, SIGLEC15, ADARB2, RUNX1T1, RHOJ, NXN, UGP2, STX16, GMDS, XKR6, HNRNPM, ESYT2, PTGFRN, ANGPTL5, PRKCE, UNKL, ZMAT4, CDCA7, TNFRSF8, SRL, TIMM13, AMN, MICAL3, RETREG1, NTNG1, ADAP1, SERPINB5, SEL1L3, SLC47A1, PRKN, PRR15L, LRRC61, TNPO2, FRRS1, RSPO1, GAL, WSCD2, NDUFS6, NEDD9, WNT3A, NRBF2, PTBP3, RPTOR, SORCS2, PPIL3, MAP3K20, NRF1, PCDHGA1, GTF2H4, TMEM33, TAF2, ABCD2, DYRK1A, TGFB3, C1QTNF8, SYCE1, CIMAP1C, OR2J2, STMP1, PRDM16, EHMT2, PLEKHG1, GBP4, MS4A10, PLAGL1, XIRP1, PKLR, TRIM71, GNAL, SCYL3, MAML2, YAF2, KIAA1549, STAM, SOHLH2, CRISPLD2, UTRN, DDC, RANBP17, MEST, CHID1, APPL2, FOXF2, LPIN1, GRIK4, PCDHGA4, SCRIB, SIK2, MXRA7, SHISA4, CHIA, CTNND1, MACROD1, WDR93, DIP2A, ENOX1, RYR2, ALOX5, TTYH1, AFAP1, ZNF410, PPIE, ATRAID, SLC8A2, DNER, ACP3, NECTIN3, TLR10, RASSF4, TNIP3, DNPEP, AKR7L, NOM1, MCRIP2, C12orf71, MEF2A, IL1B, UBD, ZNF655, MYO7A, OSBPL1A, CSPG4, OTUD7B, DMAC1, GGA2, OPCML, NUP210, H2BC5, CPNE9, DHRS7, CWF19L1, PSMG3, NFATC2, DVL3, PSD3, PAX8, TMEM64, SLC44A4, LRRC8A, TNS2, FXR2, CCDC88B, SCAMP3, HTT, RNF103, CCNH, CCL4L2, VPS28, KCNJ4, MED13L, GRM5, NTSR2, ZFAT, GALNT9, MMD, C14orf93, EMC8, SMOC2, HECW2, PPP1R13L, SRP9, NMT1, KCNMB3, FSIP1, CADM1, GPRIN1, L1TD1, CCDC91, SAFB2, C10orf90, IVD, MPP2, PEG10, SPSB4, PPAT, MAEA, TOP1MT, CAMK4, GGN, MYF5, KCNQ5, RALB, PMFBP1, RFX4, TRIM27, SRCAP, DNMT3B, GP9, NKD1, FOXK1, BRF1, SLC25A2, NAXD, ESYT3, KLK14

Column: 41598_2020_61649_MOESM2_ESM.xlsx-DMR_Cont_EDS_analysis-Gene_Name
Caption: Supplementary Table 1
Genes (12): ADARB2, OR5P2, HLA-DPA1, FMOD, CATSPER4, TMEM175, RGS14, SPON1, PER3, WDR27, SPACA1, COL23A1

Column: 41598_2020_61649_MOESM2_ESM.xlsx-Replication_de_Mendoza_2018-Unnamed_3
Caption: Supplementary Table 1
Genes (6): SORCS1, MAD1L1, ZXDC, WWOX, FAT2, ARHGAP15
